Gene lists read by software from the paper's tables and supplementary files (Rummagene). Names were converted to human gene symbols, whatever the organism studied; row order is not kept.

Genes (57): ALDH1A1, ARHGEF17, BRI3BP, CADM4, CARMIL3, CDK18, CMBL, CMTM4, CPLX2, CPZ, DEPDC5, DNHD1, DOP1B, EXOC3L2, FA2H, FPR1, GBP5, GET1, GGCT, GLUL, HLA-DQA2, IL17REL, IL6, KCNC4, KLK1, KLK15, LGALS3BP, MASP1, MCM8, MDM2, MESD, MREG, NETO1, NFKBIZ, OR4L1, OXNAD1, PJA1, POLR1H, PPM1A, PTTG1, RABGAP1L, RASAL3, RASL10B, RCE1, SCN1B, SCN3B, SELENON, SH2B1, SLC13A1, SLC5A6, SLC5A8, SMOX, SPINK9, SPP1, TYMP, UBQLNL, ZC3H14
Column: fcell-09-670980.nxml--Unnamed_0
Caption: 2020. The common differential expressed genes between mTORC1 and mTORC2 inhibition are listed in **Table 6**  List of common DEG’s between mTORC1 and mTORC2 inhibited PHT cellsALDH1A1ARHGEF17BRI3BPC16ORF70C9ORF24CADM4CMBLCMTM4CPLX2CPZDEPDC5DNHD1EXOC3L2FA2HFPR1GBP5GGCTGLULHLA-DQA2IL17RELIL6KCNC4KLK1KLK15LGALS3BPLRRC16BMASP1MCM8MDM2MREGNETO1NFKBIZOR4L1OXNAD1PJA1PPM1APTTG1RABGAP1LRASAL3RASL10BRCE1SCN1BSCN3BSH2B1SLC13A1SLC5A6SLC5A8SMOXSPINK9SPP1TYMPUBQLNLZC3H14ZNRD1SEPN1PCTK3DOPEY2WRBMESD

Paper: PMC8599300
